Paper: PMC7758911
Source: Rummagene, which extracts columns of genes from supplementary tables. Genes are given as human symbols even where the study used another organism, and not in the table's order.

Column: fphar-11-592912.nxml--Factors
Caption: tamoxifen. The mechanisms mentioned in this review related to tamoxifen resistance are summarized in **Table 1**  Summary of mechanisms leading to tamoxifen resistanceEREGNgBRERα36Activate HER2 expression and its cascadeActivate Sphkl/S1P axisIGF1RPAK2BrachyuryRBP2Cyclin D1LEM4SPY1SOX9SALL2HIF-1α
Genes (8): NUS1 IGF1R SPDYA PAK2 SOX9 EREG SALL2 RBP2
